Gene lists read by software from the paper's tables and supplementary files (Rummagene). Names were converted to human gene symbols, whatever the organism studied; row order is not kept.

Genes (21): RS1, SPG11, F11, KCNQ1, OFD1, TRIT1, RNF212, COX7B, GLA, MYO3A, CEP19, WFS1, SLC25A46, FLG, SARS2, TINF2, CLN5, FLCN, COL10A1, TMEM237, CSTA
Column: EMS84444-supplement-Supplementary_tables.xlsx-Supplementary_Table_2-gene

Paper: PMC6858879
